Paper: PMC8810173
Gene lists read by software from the paper's tables and supplementary files (Rummagene). Names were converted to human gene symbols, whatever the organism studied; row order is not kept.

Column: KBIE_12_2008217.nxml--geneid
Caption: dataset of GSE77661, we got 168 differentially expressed circRNAs between tumor and normal tissues (**Table 2**)  The differentially expressed circular RNAsMAN1A2RARSMGAZNF609ELK4C1orf116RPS6KC1ZNF148FAM169ARCAN3KDM1AZNF362GPBP1L1SPATA6NRD1FGGYMIB1HNRNPMUSP33AFF1VAMP3NDUFS1PCNTCDYLMTUS1ZNF248TCONS_00015535ASH1LRNF19BCPEB3SFMBT2HERC1ATXN1RIPK1MALAT1TCONS_l2_00004578N4BP2L2CEP192FAT3SLC8A1MED13LBPTFRHBDD1ZNF827FAM190ATM7SF3TUBA1BITGA7KIAA2026ARHGAP12RAB3IPMKLN1TCONS_l2_00030834OMA1TCONS_00011401FAM73AREREHERC4RPPH1LRP6RILPL1PSEN1MLH3ABCC4YPEL2EPB41 L5CRKLPDS5AMAP3K1EPHB4ZNF720KRIT1ANKIB1PTK2NPEPPSMID2PABPC5-AS1ENGASEHIPK3SHOC2TRAPPC8TBCELSETBP1BABAM1C19orf2ARHGAP35CCDC9NUCB1PICALMFNDC3BNFATC3ALS2CR8LOC375190PRIM2PPP1CBTTBK2UTRNFANCLDHRS3CUL5ASXL1CBFA2T2VAPBCPSF6PRKAR1BABHD2MGEA5FBXO7TBC1D22AMCCC1GRIP1UCHL3LONP2C2orf74PPP3CAMTHFD2LSEMA3CPILRBZDHHC21XPO1SPPL3METTL3ZCCHC11FCHO2C11orf54ADIPOR2TTC6PAPOLAZFAND6RPRD1AAFF3STAM2CRIM1BACH1HIBADHTIMMDC1SATB1CDK14CCDC66FOXP1ARL13BASAP1WDR1SLC12A2UBR2ZNF483POMT1ZNF292DENND4CFAM120APRUNE2ZCCHC6LDLRAD3DOPEY2ZNF124
Genes (146): ABCC4, ABHD2, ADIPOR2, AFF1, AFF3, ANKIB1, ARHGAP12, ARHGAP35, ARL13B, ASAP1, ASH1L, ASXL1, ATXN1, BABAM1, BACH1, BKGD, BPTF, BRD10, C1orf116, CARF, CBFA2T2, CCDC66, CCDC9, CCSER1, CDK14, CDYL, CEP192, CPEB3, CPSF6, CRIM1, CRKL, CUL5, DEMA1, DENND4C, DHRS3, DOP1B, ELK4, ENGASE, EPHB4, FAM120A, FAM169A, FANCL, FAT3, FBXO7, FCHO2, FGGY, FNDC3B, FOXP1, GPBP1L1, GRIP1, HERC1, HERC4, HIBADH, HIPK3, HNRNPM, ITGA7, KDM1A, KRABD5, KRIT1, LDLRAD3, LONP2, LRP6, MAN1A2, MAP3K1, MCCC1, MED13L, METTL3, MGA, MIB1, MID2, MIGA1, MKLN1, MLH3, MTHFD2L, MTUS1, N4BP2L2, NDUFS1, NFATC3, NPEPPS, NRDC, NUCB1, OGA, OMA1, PAPOLA, PCNT, PDS5A, PICALM, PILRB, POMT1, PPP1CB, PPP3CA, PRIM2, PRKAR1B, PRUNE2, PSEN1, PTK2, RAB3IP, RARS1, RCAN3, RERE, RHBDD1, RILPL1, RIPK1, RNF19B, RPRD1A, RPS6KC1, SATB1, SEMA3C, SETBP1, SFMBT2, SHOC2, SLC12A2, SLC8A1, SPATA6, SPPL3, STAM2, TBC1D22A, TBCEL, TIMMDC1, TM7SF3, TRAPPC8, TTBK2, TTC6, TUBA1B, TUT4, TUT7, UBR2, UCHL3, URI1, USP33, UTRN, VAMP3, VAPB, WDR1, XPO1, YPEL2, ZDHHC21, ZFAND6, ZNF124, ZNF148, ZNF248, ZNF292, ZNF362, ZNF483, ZNF609, ZNF827
